Paper: PMC13655163
Gene lists read by software from the paper's tables and supplementary files (Rummagene). Names were converted to human gene symbols, whatever the organism studied; row order is not kept.

Column: 41467_2026_76474_MOESM3_ESM.xlsx-Sheet1-Unnamed_1; 41467_2026_76474_MOESM17_ESM.xlsx-figure1_B_C_and_D-rsid_Gene
Genes (245): SERPINF1, FKBPL, AHSG, TGFBI, RHOF, SLC17A2, TXNL4B, CFHR1, MYRF, ODR4, C6, MLXIPL, ECM1, CHST13, TEDC1, ZBTB38, ITGAX, MAPK8IP3, RRBP1, CUL4A, SERPINA4, CD79B, C2, C4BPA, ZBTB41, ERVK3-1, DNTT, GSN, ZNF8, HVCN1, SAA4, ABO, LY6G5B, PON3, TF, EIF2AK3, DGKZ, APOH, REEP3, BRD2, UBE2L6, CFHR4, TET2, ABHD16A, APOL1, DCN, BTNL2, PMFBP1, CD164L2, FCRLA, FCN3, SELE, ATF6B, NECTIN2, KLKB1, OSMR, C8B, APOD, CNDP1, HP, TNFRSF13B, MRPS18B, ODF1, PLG, NOTCH4, LBP, SLC44A4, SERPINF2, TINF2, DPEP2, GC, PPT2, C9, LSM2, APOC2, CLTC, TBX21, SKIC2, SERPINA1, C3orf22, CETP, KCNT2, CTNND1, ELL2, C1RL, CD14, CFHR5, LIPA, C7, DOCK7, VTN, NELFE, RNF39, SERPINA3, CP, SUGP1, TRIM26, APOB, ITIH4, PBRM1, MROH2B, TRIM40, HPX, F5, CELSR2, SCAF4, PCSK9, F13B, RPS5, BAG6, EXO1, F2, SMARCD3, ZSCAN31, HLA-C, DXO, ITIH2, SNX17, NUGGC, AGT, ITIH3, AFM, C6orf15, LPA, SEMA6B, RAB14, PLXDC2, APOE, LRIT3, TMEM121, FCGRT, TRAF2, COPZ1, GALNT2, B4GALNT3, PCSK7, HLA-DQA1, GPLD1, FCGR3A, SAT2, CYP4V2, HABP2, ATXN2, ASPM, PCID2, PPBP, SERPINA10, C5, FADS2, ADIPOQ, CPB2, RBP4, VWF, JMJD1C, CFH, TRIM31, F10, A1BG, PRKCA, POU2AF1, A2M, CD302, CFI, SERPING1, RRM2B, DHX38, CPN2, MSR1, ALDH1A2, RAPH1, STIMATE, RPIA, IGFALS, HLA-B, HLA-DQB1, IGFBP3, ZNF266, CEP112, FCGR2B, RNF214, B4GALT1, WDR81, ITGB5, LGALS3BP, LIPC, SERPINA2, PON1, AKNA, BTD, HBS1L, UGT1A6, PROZ, TIFA, IRAG1, FN1, ATRN, PKD1L3, SLC22A1, PROC, CNTRL, HAGH, C6orf136, F11, MASP1, FYB1, FCGR3B, C8G, FETUB, RPA1, CPN1, CFHR2, TNXB, KNG1, ABCA1, GCKR, APCS, ZPR1, STAT2, LILRB5, TSBP1, BCHE, C1S, SIGLEC1, SELP, LDLR, SELL, ORM1, SERPINA9, HLA-DRB1, HPR, RNPEP, HFE, WHRN, NR1I3, SERPINA5, C3, HRG, TAF3, EDEM2, SERPINA6, F12, ST3GAL4, PGLYRP2, SLC39A8, DDB2

Column: 41467_2026_76474_MOESM3_ESM.xlsx-Sheet1-Unnamed_14; 41467_2026_76474_MOESM17_ESM.xlsx-figure1_B_C_and_D-Gene_Names
Genes (145): FETUB, F13B, HBB, ADIPOQ, CFI, C3, ACTC1, C9, C8B, HRG, PON3, PZP, APOB, CD14, CFHR2, SERPINA4, IGFALS, SERPINA2, FCN3, ALB, ADARB1, C4A, SERPINA1, PLGLB1, APOC1, APOC2, BTD, GPX3, FGA, APCS, APOA1, CPB2, SHBG, C2, TGFBI, CFHR5, CNDP1, IGF2, FN1, PPBP, CFHR3, SERPINF2, IGLL5, LRG1, C1QA, HBD, F2, SERPIND1, F10, VWF, ECM1, GSN, C1QC, ORM2, PNPLA8, TTR, F12, PF4V1, ITIH2, HPR, ITIH4, APOC4, CD5L, PROS1, PROC, AZGP1, C1RL, SERPINA3, CFP, APOA2, LGALS3BP, LPA, ITIH1, KLKB1, CPN2, SAA4, LCAT, C1R, C7, LYVE1, APOC3, GPLD1, A2M, SELL, CDC5L, CFB, C6, SERPINF1, F9, LOC102723407, C4BPB, AGT, F11, C4BPA, CFHR1, B2M, HPX, C8A, AFM, BCHE, APOA4, C4B, PRG4, SERPING1, KNG1, HP, C8G, APOM, TFRC, VTN, PON1, ATRN, PGLYRP2, METTL18, JCHAIN, SERPINA6, APOL1, AMBP, RBP4, SERPINC1, CPN1, SERPINA10, C1S, CP, APOE, AHSG, F5, ORM1, ITIH3, LUM, C5, APOH, HABP2, CLU, APOD, PLG, APOF, MASP1, C1QB, LBP, FBLN1, GC, A1BG, TF, CFH

Column: 41467_2026_76474_MOESM5_ESM.xlsx-Sheet1-Unnamed_1; 41467_2026_76474_MOESM17_ESM.xlsx-figure2C-Gene_Names
Genes (35): PLG, APOF, F2, F12, APOM, LGALS3BP, SERPINA1, FN1, HRG, PON1, C7, CD14, F10, APCS, APOH, ORM1, F13B, BTD, A1BG, LBP, APOA4, TF, SERPINA4, AHSG, APOL1, VWF, LRG1, SERPINF1, LYVE1, C3, SELL, APOE, SERPIND1, APOA1, PPBP

Column: 41467_2026_76474_MOESM5_ESM.xlsx-Sheet1-Unnamed_6; 41467_2026_76474_MOESM17_ESM.xlsx-figure2C-discovery_rsid_gene
Genes (37): TXNL4B, SERPINA4, CFHR5, ABO, LILRB5, SEMA6B, CLTC, PON1, ST3GAL4, CETP, F12, AHSG, MYRF, LIPC, TF, SELL, LIPA, CFH, SERPINA1, JMJD1C, LBP, DGKZ, C3, STAT2, HFE, APOE, ORM1, GCKR, C7, F10, BTD, FN1, SERPINF1, B4GALT1, APOH, CD14, HRG

Column: 41467_2026_76474_MOESM5_ESM.xlsx-Sheet1-Unnamed_15; 41467_2026_76474_MOESM17_ESM.xlsx-figure2C-replication_rsid_gene
Genes (34): SEMA6B, JMJD1C, F10, CETP, IFIT2, LBP, F12, C7, SERPINA1, HRG, GCKR, ABO, F13B, APOH, CFH, CD14, FN1, C3, HPR, SERPINA4, TF, DHX38, BTD, PON1, APOE, C6orf47, CKAP5, B4GALT1, LILRB5, FADS2, ORM2, SERPINF1, SELL, HFE

Column: 41467_2026_76474_MOESM6_ESM.xlsx-Sheet1-Unnamed_1; 41467_2026_76474_MOESM17_ESM.xlsx-figure2B-Gene_Names
Genes (35): CFHR5, SERPINA4, SELL, AZGP1, KNG1, C7, CD14, F13B, SERPIND1, CFH, LYVE1, VTN, C3, TF, SERPINF1, ADIPOQ, LBP, ECM1, LGALS3BP, APOL1, APOH, APOB, AGT, PLG, C8G, SERPINA1, C5, APCS, CD5L, A2M, CPN2, APOE, HRG, FCN3, F2

Column: 41467_2026_76474_MOESM6_ESM.xlsx-Sheet1-Unnamed_6; 41467_2026_76474_MOESM17_ESM.xlsx-figure2B-discovery_rsid_gene
Genes (48): B4GALT1, KNG1, SELL, LDLR, AGT, HPR, C3, VTN, CELSR2, SERPINA4, APOE, ST3GAL4, FETUB, PMFBP1, CD14, TET2, APCS, CPN1, SERPINA1, APOH, ADIPOQ, PCSK9, TXNL4B, CD164L2, SELE, LIPC, A2M, ODF1, LBP, CFHR5, SERPINF1, LILRB5, DHX38, C7, DGKZ, ECM1, CFH, C6, C5, ALDH1A2, PLG, HRG, SELP, MLXIPL, HFE, LGALS3BP, ASPM, C8B

Column: 41467_2026_76474_MOESM7_ESM.xlsx-Sheet1-Unnamed_1; 41467_2026_76474_MOESM17_ESM.xlsx-figure2A-trait_gene
Genes (9): LBP, ITIH1, PON1, SERPINA4, ORM2, FCN3, AMBP, APOE, APOF

Column: 41467_2026_76474_MOESM7_ESM.xlsx-Sheet1-Unnamed_6; 41467_2026_76474_MOESM17_ESM.xlsx-figure2A-discovery_rsid_gene
Genes (8): STAT2, APOE, PON1, LBP, C3orf22, ORM1, SERPINA4, CD164L2

Column: 41467_2026_76474_MOESM9_ESM.xlsx-Sheet1-Unnamed_2; 41467_2026_76474_MOESM17_ESM.xlsx-figures_3_and_4-Gene_Names
Genes (11): CD5L, ITIH4, LPA, APOE, C4B, ITIH3, HP, SERPINA1, APOM, APOB, CPN1

Column: 41467_2026_76474_MOESM17_ESM.xlsx-figure1A-Gene_Names
Genes (142): CFHR5, BTD, MASP1, C7, F11, KNG1, ITIH4, APOC4, PPBP, CP, APOA2, ITIH1, F12, B2M, APCS, GC, PZP, GSN, AFM, SHBG, C1R, C1QA, CFHR3, APOF, CD5L, C8G, PF4V1, SERPINF2, FGA, SERPINA10, C1QB, CFHR1, A1BG, SERPING1, APOL1, SERPINA4, HABP2, APOC3, TTR, SERPIND1, ORM1, APOD, GPLD1, C3, FCN3, HBB, SERPINA1, C6, PRG4, PNPLA8, LGALS3BP, LYVE1, AHSG, C1S, APOH, HBD, LUM, CFP, F5, ECM1, HRG, METTL18, CD14, HPX, TGFBI, PLGLB1, CLU, APOA1, LPA, ATRN, C4A, KLKB1, SERPINC1, C1QC, ALB, VTN, ACTC1, ORM2, AGT, GPX3, BCHE, C8A, A2M, RBP4, FBLN1, AZGP1, APOB, TFRC, APOE, CDC5L, CFI, C2, LRG1, SERPINF1, C9, C4BPB, ADARB1, C4B, ITIH3, FN1, CFH, PON3, IGF2, AMBP, ITIH2, SELL, LBP, C5, PLG, SERPINA6, APOA4, FETUB, SERPINA3, PROC, SAA4, F2, LCAT, HP, TF, HPR, C8B, CPB2, CFB, F10, PGLYRP2, APOM, CPN1, CPN2, PROS1, CNDP1, C1RL, APOC2, ADIPOQ, VWF, F9, IGFALS, IGLL5, PON1, APOC1, F13B, C4BPA, CFHR2

Column: 41467_2026_76474_MOESM17_ESM.xlsx-figure1A-rsid_Gene
Genes (241): ZBTB41, C6orf15, ST3GAL4, C8B, ZPR1, GALNT2, GSN, TBX21, RNPEP, SERPING1, ABO, TF, PCSK7, F5, CNTRL, APOE, IGFALS, SELE, HABP2, HVCN1, FCGR2B, UBE2L6, JMJD1C, RRBP1, SELL, CETP, IGFBP3, NR1I3, NOTCH4, CP, RAPH1, TET2, SAT2, COPZ1, CD164L2, FCRLA, RPIA, APOH, LSM2, MROH2B, WDR81, ZNF266, SAA4, C3, TSBP1, PMFBP1, PRKCA, SKIC2, HPX, C3orf22, LILRB5, AKNA, FETUB, SERPINF2, ODF1, MSR1, SNX17, CHST13, TIFA, ORM1, DCN, OSMR, CPB2, APOL1, LIPA, STAT2, FCGR3B, CUL4A, ALDH1A2, CELSR2, LBP, TEDC1, ZNF8, ECM1, TNFRSF13B, CFH, SERPINA9, EIF2AK3, ITGB5, BAG6, SERPINF1, HLA-B, FKBPL, VWF, PCID2, ATXN2, B4GALT1, PROC, ITGAX, UGT1A6, CFI, PCSK9, PBRM1, ZBTB38, AHSG, C4BPA, BTNL2, RAB14, FYB1, CEP112, SLC22A1, SEMA6B, MASP1, SERPINA3, EDEM2, BTD, NELFE, SLC44A4, RNF214, IRAG1, RPA1, F11, LGALS3BP, LPA, STIMATE, F2, FADS2, CFHR2, SCAF4, PROZ, F10, C9, SLC39A8, PKD1L3, GCKR, BCHE, SLC17A2, CD302, EXO1, DNTT, APCS, F13B, ABCA1, FCGRT, C2, KCNT2, TNXB, LIPC, B4GALNT3, PLXDC2, TGFBI, HPR, FCN3, ATRN, A1BG, CLTC, C8G, HP, APOB, RNF39, ERVK3-1, DPEP2, HBS1L, TRIM40, ITIH3, CD14, POU2AF1, F12, ODR4, CFHR4, CNDP1, GPLD1, SUGP1, DGKZ, MRPS18B, TMEM121, C1RL, ABHD16A, ELL2, CFHR1, ATF6B, BRD2, C6orf136, RHOF, CD79B, CPN1, SERPINA10, ADIPOQ, PPBP, ITIH4, TAF3, AFM, DHX38, RRM2B, CYP4V2, HRG, A2M, PON3, RBP4, CFHR5, AGT, ASPM, ITIH2, VTN, MYRF, SERPINA6, SERPINA1, TRAF2, ZSCAN31, LDLR, FCGR3A, PPT2, HLA-DQB1, SERPINA2, DOCK7, DXO, MLXIPL, DDB2, TXNL4B, PGLYRP2, NECTIN2, CPN2, MAPK8IP3, TRIM31, C7, HAGH, LRIT3, CTNND1, PLG, SELP, PON1, TRIM26, C6, C1S, WHRN, APOC2, C5, SERPINA4, LY6G5B, HFE, SERPINA5, KLKB1, SIGLEC1, APOD, HLA-DRB1, GC, KNG1, FN1, REEP3, HLA-DQA1, RPS5

Column: 41467_2026_76474_MOESM17_ESM.xlsx-figure1A-ensembl_id
Genes (240): MASP1, SKIC2, RNF39, A2M, ZPR1, TRIM31, FN1, WHRN, SERPINA2, PLG, MLXIPL, PPT2, RAB14, PPBP, ODR4, MSR1, B4GALNT3, AGT, C1RL, PON3, SUGP1, ATRN, ADIPOQ, NELFE, SERPINF1, FCGR3B, LPA, CD14, SNX17, SLC22A1, PROC, KCNT2, TBX21, TF, APOE, SERPINA4, TAF3, C2, HP, CUL4A, RPS5, KLKB1, ECM1, PLXDC2, SERPING1, ATXN2, FKBPL, RPIA, C9, SELE, REEP3, CFHR5, CETP, NECTIN2, GPLD1, SCAF4, UBE2L6, LILRB5, F5, C8B, TIFA, OSMR, SELP, LSM2, DOCK7, LBP, FADS2, PON1, PMFBP1, PRKCA, TMEM121, ABHD16A, WDR81, HLA-DQB1, VTN, SLC44A4, TNFRSF13B, LIPC, COPZ1, C6orf136, STIMATE, JMJD1C, PCSK9, C3orf22, APCS, ITIH4, TXNL4B, CTNND1, MRPS18B, TRAF2, C6, GALNT2, TNXB, APOH, RAPH1, HPR, F11, CFHR1, SERPINA10, CD302, IGFBP3, NOTCH4, SERPINA6, LIPA, NR1I3, HAGH, ERVK3-1, ST3GAL4, RRM2B, H2BC4, BTD, ITIH3, LDLR, TRIM40, AHSG, ITGB5, AKNA, SEMA6B, RPA1, BTNL2, RRBP1, MAPK8IP3, MYRF, ODF1, ABO, PBRM1, MROH2B, DCN, FCGR2B, GSN, SAA4, B4GALT1, EIF2AK3, FYB1, F12, IGFALS, APOL1, ITGAX, PCSK7, ELL2, SIGLEC1, ALDH1A2, APOD, CNDP1, F10, C1S, A1BG, RNF214, CPN1, C5, TRIM26, TGFBI, ORM1, CHST13, FCGR3A, DNTT, HFE, RHOF, APOB, CELSR2, HLA-DQA1, DHX38, SERPINA5, DPEP2, DDB2, CEP112, ATF6B, SERPINA3, CYP4V2, POU2AF1, SERPINA9, CP, SERPINA1, F13B, CFH, BAG6, FCN3, TET2, FCRLA, HPX, SLC39A8, HVCN1, C4BPA, CFI, IRAG1, SELL, ASPM, UGT1A6, HLA-B, SERPINF2, SLC17A2, FCGRT, PCID2, CD164L2, LGALS3BP, HBS1L, EDEM2, GC, VWF, APOC2, F2, ZSCAN31, ITIH2, CPB2, STAT2, KNG1, LRIT3, ZNF266, GCKR, ZBTB38, RBP4, CNTRL, CPN2, ZBTB41, C8G, BCHE, RNPEP, DXO, TEDC1, C6orf15, TSBP1, DGKZ, CFHR2, EXO1, AFM, LY6G5B, BRD2, HRG, CD79B, FETUB, HLA-DRB1, C7, C3, CLTC, HABP2, SAT2, ABCA1, PROZ, PGLYRP2, CFHR4
